Paper: PMC2408759
Gene lists read by software from the paper's tables and supplementary files (Rummagene). Names were converted to human gene symbols, whatever the organism studied; row order is not kept.

Column: pone.0002360.s002.xls-Sheet1-Target_gene
Caption: CD71, miR-320 was also predicted by TargetScanS [24] and PicTar to target other mRNAs (**Table S1**)  The mRNA targets for miR-320 predicted by TargetScanS.(0.33 MB XLS)  Click here for additional data file
Genes (455): NAA15 RUNX1 PCDHA2 PIK3CA MRPS25 SDHC AHCYL1 HSPB6 TPD52 RFX7 RASA1 PAK5 PCDHA10 SATB2 DAG1 UBE2Z ZNF3 FOXC1 MEX3B PMPCB MINDY2 TRIM2 TENT4B MAGI1 ZNF281 CPA3 BHLHE40 EMC7 BCL11B PCDHA6 BMPR1A PALLD VPS4B TARDBP FTL KIAA1217 BAHD1 MN1 ETF1 USP46 SMG7 ZCCHC2 UNKL FBXO11 DAZAP1 DMD SMARCC1 PNN FAR1 SPCS2 MIER1 RAP1A SEMA3A SUCLA2 BHLHE22 HECTD2 ZC3H11A CDKN1C YES1 E2F1 GCNT4 ZC3H7B CEP41 SPTSSA ZFP36L1 CALN1 ZIC3 PPP2R2C PRKAB2 MAPK1 POU2F2 SOX4 NRP1 HNRNPC HOXB4 CALM3 N4BP1 ID4 LMAN1 CDH2 SEC63 DNAJC16 USP20 ADCY3 NRK IPO7 ARL8B GNS NLGN3 LRRTM1 PCGF5 NPAS2 WRNIP1 CLCN5 CPEB1 CPD ONECUT1 PCDHA5 NR4A2 PARD6B SEC24A MMP16 YWHAE TMEM25 ARHGAP5 KCNS3 TMCC1 CGN CAMSAP2 OTUD7B XPO1 TMEM9B TIPARP FKBP1A CCND2 DLGAP4 FBXO33 GABPB2 B4GALT6 PCDH9 STC1 ZNF148 ZHX1 FLRT3 ZNF280C SLC25A12 RAP2A PPP1CB DBN1 SOBP ECPAS TBC1D15 LRCH2 GRB2 TMEM255A MAGI2 ATP5MC1 EPN2 PDE4D TFRC WDR1 DR1 AUTS2 POGZ MCL1 MXI1 PID1 UBE2D3 PLEKHA5 YTHDF3 PLK2 CNBP CSDE1 NONO PPARGC1A BNIP3L CLASP1 PLK3 NXT2 CHTF8 TRIM36 PLXNC1 ATRX TMEM108 CEMIP2 TGFBR2 TRAP1 POU3F2 XBP1 BLCAP GSPT2 QSER1 ACVR2B CDK6 SLITRK6 RELT ADGRL1 ABCA12 CDH20 GABRA1 AP3M1 LMO3 ITGB1 CGGBP1 IGF1R NCDN CUX1 LRRC4 NEBL TAC3 TMEM64 DHX15 AIF1L DTNA TMEM47 RBPJ NPC1 DLG2 NEGR1 CDK13 ANKRD13A RAB14 PCDHA4 PCDHA13 PCDH19 FAM135B CYRIB ARMCX2 HSPA4 DDX3X MAT2A FAM117B ZNF652 LHFPL3 ETS2 STK24 MB21D2 CCSER2 TLK2 TNKS USP12 KLF5 SFMBT1 PLAG1 STK4 PFKM ARMC1 DCBLD2 NUFIP2 EDNRB YOD1 PPM1B ALG9 PHTF2 AFF4 E2F7 INSM1 SLC10A3 CSNK1E GSPT1 IGF2BP3 HSPH1 PPP1R16B PCDHAC2 PCMTD1 CHMP4C MIER3 PTEN TFE3 RAB18 POLE4 STIM2 SRSF7 UBR3 POU3F1 HS6ST2 TRAF7 SLC71A1 TAF5 ATG14 TWF1 FIGN SON RIT1 ENPP4 DNER PCGF3 MYRF SAT1 FHIP2A ANGPTL1 RBBP6 SYT6 SREK1IP1 MAPK8IP3 PCDHAC1 ZBTB33 ACOT7 SORCS1 ELL2 CRK ZFHX3 PURB ARID2 RAI2 ATXN1 KMT5B HERPUD1 ERMN PLXDC2 PPP2R5B HIC2 EREG TSC22D4 CNOT6L NAP1L5 ADIPOR1 ZFP91 TOMM70 MECP2 PHF8 FXR1 KLHL36 CLASP2 TNPO1 COPS2 DNAJA2 CACNA1C ACTL6A DHDDS LCOR TSPYL5 RAD9A MUC13 BANP MYH10 IGF1 ARID5B MPPED2 CACNA1E TSC22D3 ARL4A PALS1 MAPK1IP1L RAP2C PHF6 ONECUT2 EYA4 CALD1 FBXO28 ABCC5 DHX40 TNFRSF21 FLRT2 AZIN1 CREB5 KLF13 LANCL1 GNAI1 EPB41L5 ZNF664 CAB39 MLLT3 TSC1 USP25 ITSN2 SEC16A AMPD3 ARPP19 CBL SRRM1 CFL2 PDCD4 EIF3J CSNK1G3 GPBP1 CAMTA1 PARD6G TFAP2B TRIM41 MTDH ZFHX4 VPS37B MTMR12 EIF5A2 CNOT7 FOXQ1 PHOX2B PBX3 CPEB3 RBFOX1 ADAM10 RO60 SERBP1 MITF TNKS2 ULK1 PLCG1 DPYSL3 ESRRG PRKG1 RHOG MYO10 KBTBD2 MINDY3 STAG2 JAZF1 PIK3R1 SOCS4 BTBD3 RHOBTB1 INA TPD52L2 CTNNB1 ATP6V1A SMAP1 HIPK1 KCTD9 YWHAQ ZMIZ1 RPS6KB1 SPRED2 TBL1XR1 PHF1 DCUN1D3 OXSR1 AMBN LCORL DAB2 VKORC1L1 AGFG1 ARPC5 KCNJ2 HIPK3 SEMA6D HDAC4 LUC7L2 ATP11A HS6ST3 TIAM1 CNOT6 SMARCA2 TNRC6B PCDHA8 GMFB TCEA1 HELZ PCDHA7 PCDHA12 BICD2 ABHD13 SOX9 TMEM106B ENAH MSANTD4 TDG PAN3 PCDHA1 PCDHA3 HIVEP2 ANKFY1 PALM2AKAP2 GPATCH8 ELOVL6 SH3RF1 RBMS3 RSBN1 PCSK7 AFF2 PPM1A PCSK1 ING5 UNC5A RAD18 SLITRK3
